Paper: PMC6362278
Gene lists read by software from the paper's tables and supplementary files (Rummagene). Names were converted to human gene symbols, whatever the organism studied; row order is not kept.

Column: 41598_2018_38009_MOESM1_ESM.xlsx-S2-Unnamed_1
Caption: 517. Age and gender were found to strongly affect the DNA methylation (Supplementary Fig. **S1**)  Supplementary Information
Genes (304): ATP5F1A, ST3GAL4, ACLY, IFT54, CARTPT, FLYWCH2, TSPAN33, PCDH9, NCMAP, ALPK1, CPD, ERGIC2, PIGF, UBE2E2, PCED1B, RPL26L1, DUSP1, NXN, SLC12A8, ZNF322, FTH1, ROM1, FASTKD4, CNN3, INPP5B, PCDH20, VAX2, CDK5R1, MSRA, CXCL1, NCOA2, SNRNP27, HPSE2, ADORA2B, JAZF1, SDCCAG8, NRSN1, HEYL, PRSS41, ASB13, AP4E1, EFNA5, WDTC1, CKAP2, EPHB2, STX1A, ATP6V1H, PDE4C, ANAPC7, ADGB, PSRC1, NAGA, CAND1, NEMF, NOVA1, UNC5B, BCL2, TFAP2D, PLA2G5, CDC25A, FSTL1, MFF, PCGF2, ITGB7, ESRRG, CNOT4, POU2F3, SMPDL3B, TPRG1L, AACS, SLC12A5, KCND3, DUSP12, VGLL4, GRIN2B, SNRPN, CXCR2, WIPI2, AP2B1, AOAH, NRGN, CDR2, CHMP4C, ERC2, MCAT, LTA4H, ARHGAP10, DYNLL2, NR1D2, TAFA5, ERH, FAM168B, SLC9A2, MZT2A, SYNJ2, DGKA, CHL1, HOXA3, CATSPER1, IFT172, ARB2A, HELLS, BECN1, TBX1, TENT5C, PTK2B, KLHL5, NELL2, IGFBP3, SOX21, BANP, CCDC163, COL4A2, WWTR1, RNF152, NHERF1, EXO1, C18orf21, EXOC3L2, TP53I11, TSLP, POLR2F, EEF1AKMT3, KCNG2, CABP7, ZNF441, VIM, MCRIP1, MYOM2, RAP1B, CD44, MBP, ZC3H12A, LIMD1, NID1, ZIC2, SLC38A3, CSNK1G2, PARP6, FGFRL1, ARHGAP18, ZNF232, YBX3, ADGRB1, MARCHF6, OTX2, STK38, RAP1GAP, EXTL3, POLR2C, SIGLEC12, VPS13D, POMC, PLPP4, TSEN54, LAMP1, SNPH, CFLAR, DUSP8, NDUFA9, FRS2, RBP1, C12orf75, LRCH1, SELENOI, PAICS, FAM91A1, CHRNB4, CITED2, ETF1, NAV2, ZFP64, CBX7, MFSD2B, CTNNA3, USH1C, CAST, GORASP2, FHL2, PPIG, RPS7, ZNF197, KIF26B, PURG, MDGA2, ABHD12B, INSC, CRADD, FAM193A, BBS12, ABHD10, DNPH1, SEMA6D, KLHL21, RAPGEF6, SPPL2A, WRAP73, PLPP7, SRRM3, MAPRE2, TSPAN2, MRPS21, MAGI2, THAP12, ZNF622, DRGX, MBD1, TRA2B, DACH1, ZNF506, GTF2IRD1, AHRR, PRSS33, ANXA2R, ZNF621, GLB1L2, LRP5, ANAPC11, ANKRD28, RPA3, MTCL2, ST6GAL2, SLC28A1, TERF1, KLF7, ARL14EP, ITPR1, CALD1, SENP6, MCF2L2, ZNF43, ZNF17, KCNS2, VIRMA, LOXL2, KLC1, RHBDD1, ABCC4, STK38L, COBL, KLF4, RELL1, UNC80, HAX1, ZNF709, CBS, NSUN6, DCAKD, SFI1, UNC119, IZUMO4, TYMS, NEK4, ZMAT2, PSMB1, CENPL, TOPBP1, SCAP, DLX4, CACNB4, RNASE1, SLC25A34, RPS6KC1, OSBP, C1QC, PDHB, LILRB5, ADGRD1, ANP32E, TACC2, OSM, CDKAL1, TSPAN31, PRMT9, GMPS, ADH5, RUNX2, UBE3C, NCLN, CCDC61, CUX1, H3-5, PROSER2, ACTN1, LHX8, DGCR2, LSMEM1, MYO16, MDGA1, RAC3, FAM89B, NDUFAF4, ALG8, HIBCH, LMX1B, PDE1C, GSTA4, GNPNAT1, FOXN3, HCN2, XYLB, MBOAT7, TPM4, PDGFRA

Column: 41598_2018_38009_MOESM1_ESM.xlsx-S3-Supplementary_Table_S3_Genes_belonging_to_the_pathway_Nervous_System_Development_with_corresponding_DMPs
Caption: 517. Age and gender were found to strongly affect the DNA methylation (Supplementary Fig. **S1**)  Supplementary Information
Genes (89): KLF4, FGFRL1, NCMAP, CARTPT, RUNX2, NRSN1, TBX1, HCN2, BCL2, KIF26B, OTX2, PTK2B, FRS2, CAST, FSTL1, LMX1B, VAX2, PCDH9, MDGA2, POMC, TRA2B, SYNJ2, BECN1, MAGI2, TSPAN2, SNPH, CHL1, NHERF1, TACC2, CD44, STX1A, DYNLL2, ROM1, MBD1, SLC38A3, CBS, RAC3, AP2B1, IFT54, MYO16, RPS7, ADGRB1, IFT172, PDGFRA, CITED2, OSM, SOX21, CHRNB4, NOVA1, HOXA3, CACNB4, MBOAT7, CPD, ERC2, COBL, CALD1, RAP1B, SDCCAG8, VIM, EFNA5, CUX1, CXCL1, MDGA1, CFLAR, UNC5B, NAV2, CXCR2, SEMA6D, CDK5R1, UNC119, ZIC2, DRGX, LHX8, RAP1GAP, GRIN2B, NRGN, KLF7, HEYL, TENM3, MBP, INSC, COL4A2, ZC3H12A, EPHB2, ITPR1, STK38L, ST3GAL4, SLC12A5, TFAP2D

Column: 41598_2018_38009_MOESM1_ESM.xlsx-S4-Unnamed_3
Caption: 517. Age and gender were found to strongly affect the DNA methylation (Supplementary Fig. **S1**)  Supplementary Information
Genes (75): PURG, IFT172, SNRPN, MAGI2, GTF2IRD1, MCF2L2, CTNNA3, VAX2, SLC9A2, GRIN2B, RHBDD1, HPSE2, PCGF2, ARB2A, NRSN1, EXOC3L2, MYO16, NDUFAF4, ITPR1, ROM1, BBS12, NSUN6, USH1C, FOXN3, MAPRE2, IGFBP3, NDUFA9, UNC119, NCLN, RAP1B, HEYL, MBP, DLX4, LRP5, AHRR, MSRA, ACLY, OSM, VIM, RAC3, ARHGAP18, CAST, HIBCH, SDCCAG8, ERC2, KCNG2, DYNLL2, STK38L, AP2B1, NRGN, ESRRG, PAICS, CDK5R1, ANAPC11, BECN1, TSEN54, NHERF1, KCND3, BANP, CPD, DCAKD, ALPK1, NAGA, FGFRL1, NR1D2, COL4A2, LMX1B, HAX1, OTX2, POLR2F, FTH1, PLA2G5, RBP1, KIF26B, IFT54

Column: 41598_2018_38009_MOESM1_ESM.xlsx-S5-Unnamed_5
Caption: 517. Age and gender were found to strongly affect the DNA methylation (Supplementary Fig. **S1**)  Supplementary Information
Genes (30): DRGX, TSPAN31, NCOA2, ABHD10, AOAH, HOXA3, INPP5B, EEF1AKMT3, SFI1, WRAP73, HEYL, HELLS, TERF1, PSRC1, ANAPC11, SYNJ2, SIGLEC12, SPPL2A, ACLY, CAST, TBX1, ALPK1, TPM4, AP4E1, MDGA1, KLHL21, BANP, NAV2, DUSP1, ZNF709

Column: 41598_2018_38009_MOESM1_ESM.xlsx-S7-Unnamed_3
Caption: 517. Age and gender were found to strongly affect the DNA methylation (Supplementary Fig. **S1**)  Supplementary Information
Genes (11): FAM168B, TSPAN2, CCDC61, FLYWCH2, PURG, VIRMA, ADGB, TAFA5, PIGF, BANP, VPS13D
